Paper: PMC9987614
Gene lists read by software from the paper's tables and supplementary files (Rummagene). Names were converted to human gene symbols, whatever the organism studied; row order is not kept.

Column: mmc1.docx-0-UniProt_ID_1; mmc1.docx-0-Gene
Caption: Supplementary data 1
Genes (86): ABCC10 ADRA1A ADRA1D ALB ALK ANXA5 BACE1 BAD BIRC2 BTK CA2 CCR4 CDK2 CDK4 CDK5R1 CES1 CFD CHRM1 CHRNA3 CHRNA4 CHRNB4 CSF1R CSK CTSD DHPS DPP4 DRD1 DRD2 DRD3 DRD4 EIF6 ELANE ESR1 F10 F3 F7 FABP5 FASN FGFR1 FHIT FKBP1A FLT1 FLT3 GNRHR GSR HCK HSP90AA1 HTR7 IGF1R ITK KIF11 LCK LYN MAPK10 METAP1 NOS2 NOS3 NPC1 NQO1 NR1H2 PARP1 PDE11A PDE3B PDE4B PDE4D PDGFRB PDK2 PDPK1 PIK3CB PIK3CG PIM3 PLAU PNMT PPIA PRKACA PRKCA PRKCB PRKCI PRKCZ REN SHBG SIGMAR1 SLC47A1 TEK TGFBR1 XIAP

Column: mmc1.docx-1-Gene
Caption: Supplementary data 1
Genes (8): ALB ANXA5 ESR1 HCK HSP90AA1 LCK LYN XIAP
